Paper: PMC7680916
Source: Rummagene, which extracts columns of genes from supplementary tables. Genes are given as human symbols even where the study used another organism, and not in the table's order.

Column: fonc-10-549168.nxml--Item
Caption: IL-6, IL-10, TNF-α, IFN-γ, and IL-17A. Among these, IL-6 and IL-17A were increased ( **Table 1**)  Circulating cytokine level after diagnosis of posterior uveitis with bilateral retinal detachmentIL-2IL-4IL-6IL-10TNF-αIFN-γIL-17ACRPESR
Genes (7): IL17A, IL6, IL2, IL4, ESR1, IL10, CRP
